Paper: PMC7818479
Gene lists read by software from the paper's tables and supplementary files (Rummagene). Names were converted to human gene symbols, whatever the organism studied; row order is not kept.

Column: BAB-67-1011.nxml--Gene
Caption: analyze the relative expression to GAPDH. The primer sequences were as listed in Table **1**  Primmer sequencesEZH2CCL2CCL5CXCL2GAPDH
Genes (5): CCL2 CCL5 CXCL2 EZH2 GAPDH
